Source: Rummagene, which extracts columns of genes from supplementary tables. Genes are given as human symbols even where the study used another organism, and not in the table's order.

Genes (69): UBE2V2 OPA1 CFL1 DMD PRMT1 LAMB2 PDLIM7 CDKN2C HOOK3 NDRG1 DBNL XRN2 AIFM1 OGN ENAH CPNE1 VCAN FN1 ITGB1 THY1 EFHD1 PPT1 TRAPPC4 CNP MAP4 PAK2 EML1 MECP2 IDH2 ABI1 PTK2 STAT3 MTMR2 PICALM MANF LAMB1 SPTAN1 DBN1 UQCRQ VASP CAPRIN1 MAP1B PDLIM5 NHERF1 DPYSL2 COPS2 LGALS1 EGFR PAFAH1B1 UBA6 APOD CLU S100A8 STMN1 OGDH B2M CSPG4 RTN1 NIF3L1 HTRA2 NAGLU CTNNA1 GSTP1 SRSF1 GOLGA4 YAP1 MAPT RELA LYPLA2
Column: Table_1.DOCX-0-Gene_name

Genes (75): MAPK1 DAG1 RAB10 CDC42 ARF1 MYH10 PHGDH SPAG9 MTPN BIN1 LRP1 VAPA PPP3CA NTM PPP3R1 ITGA1 ILK RAP1A PPP3CB MAPK3 HPRT1 KIF5B ARF4 RTN4 WDR1 NAPA VCL ANXA1 RAC1 RAB21 HSPA5 S100A9 NRP1 S100A6 XRCC5 FKBP4 FLNA RHOA ARHGDIA DCLK1 TWF2 PTPRM PPP1CC CD9 UCHL1 YWHAE DPYSL3 CTTN YWHAH NME2 S100B CALR PRPF19 ACTR2 ASPA EPB41L3 SCARB2 PLXNB2 PRMT5 EEF2 CYFIP1 YWHAG HEXB SPTBN1 EZR GDI1 EHD1 PTPN11 GRB2 SOD1 DYNLL2 CAMK1 IST1 IQGAP1 BLOC1S2
Column: Table_1.DOCX-0-Gene_name_1

Paper: PMC10954833
